Paper: PMC8649869 (part 2 of 4)
Gene lists read by software from the paper's tables and supplementary files (Rummagene). Names were converted to human gene symbols, whatever the organism studied; row order is not kept.

Column: EMMM-13-e14351-s008.xlsx-Depleted_barcodes_in_IR_CR-CR_Gene; EMMM-13-e14351-s008.xlsx-Depleted_barcodes_in_IR_CR-CR_Gene_1; EMMM-13-e14351-s008.xlsx-Depleted_barcodes_in_IR_CR-CR_Gene_2
Caption: Sorafenib resistance, and a total of 1,072 genes were identified (Appendix Fig S1E; Dataset **[Link]**)  Dataset EV2  Click here for additional data file
Genes (2278): ASTN1 CES1 GYPA CHORDC1 LPO DGKA PRPF31 KCNC3 PRSS21 PAK2 NRROS MUC17 PGLYRP3 CHST13 MYLK4 ANK1 PDE11A GANC PTPRK RPL5 GPI HDHD5 KSR2 SLC37A3 PRMT5 PFKM PPP1R1B IP6K3 ADCY7 CEACAM7 NDUFAF1 PYCR1 CMTM4 CHST6 CD248 MTX1 MSL3 ACKR3 SLC39A9 ZP4 ADGRV1 TCN2 ACACA PGM5 GAPDHS CHRNB3 MFRP MBL2 FA2H MSRB1 NUDT17 UQCRFS1 LAT TDRD3 PRMT1 GRIN2B PDE8B KYAT3 CDS2 MAVS CACNA1C FCGR3B WARS2 BHMT2 GPC2 CD22 NPR2 SDSL SDK2 ULK3 ROM1 MYORG GDPD3 MTG2 NCEH1 SLC6A3 SLC25A52 FBXL19 COX7A1 MRPS30 ENDOG STARD13 CCND1 CERS3 AK3 CACNG8 PLCG2 FXYD6 GLUD2 CHKB PHOSPHO1 SRMS NPR1 SLC6A12 TNFRSF10A SCLY UGT3A1 CACNA1G AGPS BLVRA SLC4A8 RHBDD2 DNAJB11 AKR1C2 ROR1 SCD5 AKT1 NDUFA10 ZBTB17 CA9 INS ULK2 CMTR1 HLA-DOB STK36 CHCHD4 APOBEC3C CLN8 ST6GALNAC6 NLGN1 TMEFF1 MAP3K10 ALG9 ALDH16A1 SLC6A4 COX7B2 ASIC5 GSTP1 MTOR CDH10 UGT2A3 SHMT1 SLC35F1 FCGR3A KCTD16 LYPLA1 CDH22 PKD1L2 GLDC SLC16A1 ARV1 SCNN1D PDE3A TRPM2 MGLL MAST2 FASLG ADIPOR1 SLC22A13 SIGLEC1 SLC25A44 TRPV4 NMRK1 NALCN TATDN3 KMO ARSJ FECH PRODH2 SLC9A5 ZAN TMEM160 OXSR1 DELE1 ADCK5 OGA ABAT SPHK2 IFI27L1 CSF1 DGKD ENO1 NDUFB3 MARVELD3 PREB MEGF11 TMPRSS11A CYB5D2 TNFRSF13B POLR2F LRP1 PRMT2 LY6G6D FGFR4 GRIN3B EFNA2 CATSPERG NOX5 TNIK AOX1 PHF21A ATF4 SEPHS2 SLC22A9 TTN MCOLN2 PILRB HARS2 STK32B CCL19 GFPT2 MRPS11 SLC25A29 CLYBL SCN1A CLP1 SULT4A1 DOK7 DDHD2 MXRA7 SLC12A2 PDP1 SLC16A3 TARS3 HGD SLC9A3 MYO3A AVPR1B CD28 LYRM2 SLC44A2 STK17A POLRMT KMT2E SMAD4 SLC12A8 IGSF1 AS3MT TSPYL2 ENPP6 QTRT1 NPC2 ALLC EED AOAH MAL2 LRRC25 ACSM3 ACADSB MICAL2 CTPS2 DCHS1 EPHX2 LAIR1 HACL1 TSPAN8 MCUR1 PKD1 UQCR10 TLCD3A MYLK SUV39H1 FLVCR1 CD96 PIP4K2B FGFR1 BCAN HSD17B3 MUC4 HEPACAM ADCY1 NUBPL SLC9A2 MTUS1 CEP43 CYP2D6 LPIN3 ROCK1 CERKL HOGA1 ERN1 AKR1B15 IDI2 PDE7A HSD3B1 ARSB BAZ2B LDLR ACP4 ADORA2B TRAF4 NDUFV2 FCSK PLA2G4F ECEL1 PLK3 SLC4A11 CEACAM19 ALG2 ALPK1 SLC43A2 LAYN PLA2G3 MUSK ADIPOQ PGAM2 NSUN7 GPD1 TESK2 SPA17 CHP1 EVI2B DHRS2 HLA-B TOMM34 CLCN2 PDXP GABRB3 KCNJ8 THEM5 CHEK1 POMGNT1 GNMT MMACHC TRPM5 IL1R1 EPC1 DGAT2L6 CHST12 CACNB2 DTD1 CYP2S1 SAT1 KNDC1 SLCO1B1 GLB1 CAD GUCY2C ANG DMGDH RBM14 PRICKLE4 GSTO2 KCTD13 PTPRCAP SLC13A1 LDHB HSD11B1L DNAJC11 AVPR1A SYT14 FPGS PTS DGAT1 SHC1 USP22 RGS3 TTF2 SLC9A4 MAP2K5 CACNG1 CHD5 VANGL1 SLC12A9 TPMT MICU2 PRDM7 RPS6KA2 SLC39A1 BRCA1 PLCXD1 TRPV1 MAP4K4 NKAIN3 CACNB3 HPSE CA3 DIO2 IFNLR1 VRK1 BRD1 XDH SMNDC1 TSSK2 PIK3R4 AKT2 IL10RB AURKA ACBD7 CDK20 B3GALNT1 MOXD1 NRXN1 ATAD3B CAMK2N1 CUZD1 PKDCC TMC8 KIR2DL5A PPP1R3F SLC35E2B CCNK KDM5C PGS1 HMGCS2 PLD3 ACADL GRHPR DSC2 PRPS1L1 MYO3B IMPDH2 KYAT1 MAN2B1 SMARCC2 GNG3 RECK FN3K GINM1 TIMM8A PRDX2 PARP2 DCTN1 ITGB1 CD151 PHB2 EXT1 ENHO GSTT2 PLCL1 APOF LIPE UCK1 TNFRSF19 CERS1 CHD7 NME1-NME2 DDOST C5 NDUFB9 SORCS3 RPS6KB1 NT5DC4 PDPK1 ATP11A CSF2RA FAM162A LPL SLC38A5 GPD2 KL SLC15A3 COMT DCLK2 BORCS7 UBE2I RHOT2 PDE6A CDH17 SOAT2 MBTD1 CYP2B6 HSCB IGSF11 TYROBP POPDC1 VCAM1 ALPG MTERF1 PRKAR1B HJV DSG1 AMT FAM20B ST6GALNAC4 RPL10A EDEM3 ELOVL2 B3GNT5 PRND RYR3 SMUG1 NDUFA2 DCT JAK2 RMDN3 MRPS18C SULT1B1 APC CACNG6 ASXL3 KCNIP4 DNAJA3 HLCS CACNA2D1 GYPB ABCB7 CD46 SAMM50 SLC6A13 CD24 GPNMB STEAP2 PLCL2 KCNA2 CHST1 LAMTOR5 ARMH4 COX8C CRKL STARD4 GLOD4 HYAL1 CSGALNACT1 CSAD HSPA9 PGLYRP1 N4BP2 RFK LYZL1 ACSM2B PSMB4 PFKL MTERF2 PRELID3A ACOT8 DEGS1 KALRN RRM1 CDYL2 MS4A6E MMUT DLST NIPSNAP3A PLCE1 UPB1 CLCN4 KCTD10 NEK8 CBR3 MAP2K1 GLB1L3 ST6GALNAC1 FCMR ITGAE MPL CDH5 ADAM22 CHRNA10 SMYD4 RAB11FIP5 MAGI1 RMND1 CCNC PRMT3 CSNK1A1L CBX5 PRRG2 SLC17A3 LMLN OSCAR VHL CDK6 SLC32A1 CHCHD1 OXCT2 DUSP1 NAT8 CCRL2 KIR3DL3 KIR2DL2 CDKL4 MOG NDUFS5 FXYD4 HSP90B1 P2RX7 AKR7A2 CSPG4 PARP1 C1QBP MRAP CYP26C1 MRPL30 KCNH1 QTRT2 GALNS ABHD6 HSD17B1 TAS2R42 ACOT4 CDK15 CCDC107 EEF1AKMT2 SLC5A6 SLC12A5 LYRM4 CNTNAP4 ABHD5 CSNK2A2 EVC2 GRPEL1 B4GALT5 LILRA2 SLC2A5 TDG PHF8 PNLIPRP3 CBR4 INPPL1 DAG1 GALNT16 TLR4 PLCD3 PIGA HDAC6 FRS2 CNDP2 ADAM18 NRSN2 PHYH FRRS1 RGMB CHDH FCER2 INMT UGT1A8 CD7 DLG4 MUTYH SOD1 CNTFR MAPK10 SCNN1B VSIR PCDH9 PRMT9 SETD6 PPM1K COQ3 SLC7A13 REEP3 PRLR SLC9A9 AMDHD1 P4HB VAV2 FPGT CATSPER1 POLR2A EFNB1 YIF1A VAMP7 TMEM65 CCT7 NMNAT3 GDE1 MRPL55 RGMA CRK TPSG1 NUDT13 APOBEC3F GLRA1 LTK ENPP7 GRIA2 METTL18 EXTL2 COMTD1 THAP12 CAMKV NT5DC3 CHD4 CRIM1 TMEM126A IDS METTL17 KCNK10 VPS4B SLC7A1 GSK3A GLUD1 MTFMT GALNT4 GAS1 ACSM2A CBX2 CYP46A1 HMOX1 FTCD TBCK GRIA4 PIGL TKFC PNPLA3 DGKE ITGAM RAPGEF4 SEPHS1 CDK11B BLCAP ABCB8 BDH1 CLDN23 SLC22A16 PLXDC1 WNT5A KCNMB1 STYK1 SOAT1 PHF11 CABLES2 ALDH5A1 METTL5 CRIPTO MKNK2 SIK1 ITGA7 GALNT14 PRDX1 CDH18 PLPP6 MTF2 NME6 EDAR B3GALT5 SUOX FCRL6 NCKAP1L APOE HLA-DQB1 OR51F1 CCNH PNPT1 EPHA5 PAH PRDM10 NHERF1 LYZL6 PPT1 PLA2G4D RAB11B SMPDL3B UTY HS3ST3A1 CHIA PRR7 SLC13A4 PNPLA6 TEC SLC2A14 ST14 SLC7A5 APOH PYCR3 PAQR5 SDC2 SLC36A1 PLA2G4A CCDC136 AFG1L IL17RD PDE1A GLT6D1 ITGB8 SLC2A10 SOCS1 COX5B RAMP2 PI4KA MINPP1 SNRPE SLC2A13 ATP5ME PARP16 LCTL MAPK8IP3 PTK2 PTK2B VDAC1 AHCY PLD1 MYLK3 ALK OGT RPL30 HEXIM2 SIGLEC12 TRIM27 CACNG7 CCNL2 ARID4B NDOR1 CA6 NDUFS8 PON2 MEPCE MGST1 CCNB3 RAD54L2 FMO2 GK2 CCNT2 LPAR1 TNFSF15 SIK3 TLR1 CBS MTHFD2 SRM AOC2 FABP2 SLC26A9 PDE4A EIF2S1 KCNB2 RNF43 CLCNKA SMPD3 LPAR3 GRID2 CASS4 PPP2CA BAHD1 YWHAB SLC39A10 MRM1 CHODL LALBA MCL1 GLA KMT2A ATG10 ADHFE1 ASRGL1 CRYZ KDM6B JPH3 FOLH1 ATP13A3 GIT2 GOT2 AQP1 EMP2 ELOVL3 CEACAM20 CCNO HSD17B6 HHATL DNMT3B DPEP2 ALPI BCR HSPA5 RHEX TAF10 GALNTL5 SCNN1A CLK4 OR6C68 UBA7 TAB1 GJC1 OAS3 DCAKD ATP6V1G1 ITGAL SLC43A1 TET2 NDUFAF4 PERP ITGAX CRTAM LRRN1 PRIMA1 LETMD1 GJA1 SLC8A2 TCF20 PKIB AGPAT2 BDH2 SLC5A9 SHMT2 RAB4B RIPK1 SULF1 ITM2B CDK9 PRMT8 GLB1L2 MFAP3 MBOAT7 HAGHL PRKCD ECHS1 PDIA6 CDON PARP14 SOD2 KCNA4 PNPLA2 CLEC4G SCN5A TAF5 LRRTM2 PRKCH MAPK9 NPHS2 SLC23A3 KCTD12 DIO1 TSPAN32 CLEC10A NACA DIRAS3 PHF12 CAT UGT2B4 PLPPR5 NDUFA13 COX6C AZIN1 OR9A2 GALNT9 COX4I1 MAP3K20 HSDL1 IK NCR3 SLC35F5 CYP4B1 SETD5 SEC31A ALG10 NUDT19 EEFSEC MRPL47 GGT6 OPA3 PNKD PTPRR CHRNG AFAP1L2 TECR HYAL2 AHCYL1 RAF1 SRC CHD9 CARD11 MRPL38 AMDHD2 FITM2 ACOT2 MBD4 KLRD1 PCK1 ARSI LYG1 SLC49A4 NOTCH2 REEP4 ALPK2 MPI FASTK SLC2A1 GRIN3A DUSP2 PRKG2 MAP3K2 BTN3A3 BEST1 MKNK1 RNF130 DDHD1 PCYT1B SLCO4A1 NDUFA11 MAK ATP2A1 PHF3 GJA10 HSPB1 SCML2 CDKN2C PARP15 PPM1E PDCD1LG2 MRPS2 DVL1 GCNT1 SLC20A1 PXMP2 CD70 DHCR7 HLA-G ATP6V1C2 GATB ABCB5 PLAUR ADAM15 IHH ALDOA TMEM252 AMD1 SLC25A18 IFNAR1 SULT1A2 ENOX2 CSMD1 LIM2 AMY2B MRRF CD69 OR10A2 CYP2F1 UMOD MAPK1 PGGHG ERRFI1 GAP43 UGT1A1 AKR1A1 BLOC1S1 LIPT1 PIK3CB SMS TENM1 ADD1 DPEP1 GPHRB ANO7 MFSD8 TDRD5 PNCK HAGH STK40 FTSJ1 PSMA5 VAV3 MTA1 APOB RAET1E DNAJC27 MAN1A2 MYOF CLDN16 SGPL1 PRKG1 INPP5E DGKK RNMT IFITM3 SLC25A21 SLC35B4 PGAM4 GGTLC2 CDK12 SMG1 SLC6A11 GCKR TRAF7 CD300LB CDADC1 TAF9 ABCA2 PRKAG1 PDGFRB HAT1 AKAP12 FAM174A TMT1A EHMT2 GSTA2 LARGE1 CIMAP3 TARS1 SV2A CD207 TYMP ALDH3A1 LIPA ANTXR1 NQO1 SGF29 SLC12A6 POLR2H CD79B GALC LCT VKORC1 ADAM12 MRPL54 ABCC8 ATR PKM CNIH3 CYB5R2 CCNB1 TTYH1 SLC27A2 UGT1A6 CAV1 LDHA KIF11 KIR2DL3 KREMEN1 PLXNA2 PHF14 PIM1 TICAM2 AVPI1 PLXNA1 NDUFS1 NT5C BRD3 PHF10 SMYD1 LMTK1 GPC3 CHCHD3 MED14 ADAM7 DUOXA1 CD40LG FKBP14 PSMA3 EPHX1 EPHA8 CA14 FXR1 SLC10A6 SLC30A4 SDC4 CLPX NT5C3A CERS2 GRM5 APOA1 IMMT LYPD3 GLYR1 LRIG3 MALT1 GFPT1 PRKACB METTL3 YME1L1 GLB1L CNKSR1 MBOAT1 EXOSC10 TOMM70 SIK2 EFNB3 TNFRSF18 CD244 NFS1 MLLT1 KPNB1 HSD11B2 PPP2R5A RPS14 CIAO3 EPHB3 SELL CACNA1D PSMA6 MAN1A1 NUP210L SRD5A3 SUZ12 IYD MGST2 ELOVL7 HERC2 ABCD2 NDUFS4 CAMK2D PHEX WWTR1 SH3KBP1 PRKCB MOBP BCL10 RAMP1 EPHA1 ACVR2B GRID1 PKD2 B3GNT9 HAS2 PHF6 HDDC2 GPR137C SLC25A1 PHRF1 NOXRED1 MAP2K2 NOS2 SLC37A1 IZUMO1 CLDN2 NSD3 MRPL36 RNASEL FAH BAIAP2L1 RUVBL2 SLC25A23 ATP6V1H EDA EPHA3 YPEL2 ATP6V1B1 ST6GALNAC5 CR1 SULT2B1 PTPRJ ACYP2 SULT1C4 PIP5K1A SLC35A3 ATRAID TTYH2 SGPP1 CMTM3 SLC16A4 TMEM223 NDUFB7 MIX23 NAA50 TNFRSF11A KCND1 POLR2E PFKFB2 THNSL2 ALOX15 SHH SLC29A1 DDR1 MGMT CNTLN TAF1 MRC2 MAN1C1 RPS6KL1 HLA-DQA1 GUCY2F SLC45A1 SLC35A2 NSD1 GKAP1 TIMM23 TNKS2 SLC44A3 GPX4 ADAM19 GMFB CPOX RAPGEF1 AADACL3 XYLT1 PGLS IL22RA1 GHITM RACK1 KCNJ1 CHRNA1 CHD1 CEL MCAT EZH1 HMBS LRRC4 KCTD19 TRMT61A MAPK8 SPPL2B ITGA2B PTPRH SLC39A4 MAPK4 AGA SLC4A2 ATP6V0C RGCC PCYOX1 NETO1 SACM1L TNFSF4 SLC13A2 L3MBTL2 GPA33 PSMA7 PYGO2 CDCP1 SRPK1 CHD3 SLC9A1 CYP2W1 ITGA4 PRKDC CDK5R1 SDC3 TXN PPEF2 SLC38A12 SDHA CDH16 MFN1 SDHAF2 JADE1 ACOT12 RBP4 SLC16A5 LIPN PHGDH SLC16A14 RENBP TAF3 TDRD9 TPH2 CD276 HAS3 ATP11C SYK TLR8 TMEM11 PRKAB2 JAK3 GAMT DOK1 PRKRA SFXN5 KCNN1 IL2 FAM171B PCDH18 RPL35A NEDD4 NCOA3 KCNK3 PRRG1 NUDT12 TRPC6 TNFRSF10C SLC25A41 SMARCAL1 IRAK3 CDO1 ZP3 SULT6B1 PKN2 CNGA2 CDK4 NOTCH1 NUDT10 PLCXD2 TAT AVL9 TNFSF13B LRGUK XBP1 PECR PDE1C SPHK1 SLC4A1 DOT1L ABCC12 CRELD1 HPGD CA2 KCNK16 IL21R NLGN4Y FASTKD1 SLC36A4 SLC39A6 EPGN THNSL1 CD72 SLC30A3 TRIAP1 MSH6 ATP6V1E1 ABCC2 CLN3 GALNT17 ABHD13 CMTM8 CCK MRPS34 XYLT2 ACOXL DCHS2 ADAR LRRC37A3 IGSF9B SLC10A2 TRPM1 IL23R CCDC90B DNMT1 UGT1A9 MIP ICAM1 OCLN ALDOB PDHB ABHD3 BMPR1A PC KCTD4 P2RX3 CACNG3 TFRC HASPIN GSTA1 SFMBT2 ADNP AADACL2 ATP4B GAPDH GFRA1 GAD2 FAT2 UPP1 GP5 PAG1 LRRC4C EDEM1 CHD2 ARG1 SLC29A2 MAP2K7 GCAT HDAC8 LIMK2 FZD10 CLDN19 CA11 TAOK1 LY6G6C RYR2 DAO ATP1A2 ATAD1 ZBED5 KRAS HEXA NPRL2 ABO NRBP1 ECI1 TAF1L SKP2 NDUFB8 FOXRED1 HMGA2 IL4R CHPF2 SERP1 RDH10 PIANP PTPRT SULT1C3 LRRC19 CXADR FAM163B TNFRSF12A PPP1R3A PCDH12 PDE4D PRKCZ MLLT6 TSPAN7 LIPJ TNRC18 EXTL3 PRKAB1 SRR PSMB7 IRAK4 PHYHIPL PIK3C2G PAICS KYNU EBPL WNT3A SLC28A3 CRAT HIBCH CSK REEP2 DDR2 DCBLD1 IQCE CDKL3 ARSF BCO1 HDAC3 HCRT TH SPN CNGA4 KCNJ15 PLXNB1 NAALADL2 BOLA1 CADM4 NIPA2 SPRY4 TADA2A SUPT7L ACMSD BEST2 PSIP1 GLRX2 HAL BPNT2 PHB1 NUDT18 H6PD SLC4A5 ACBD3 SLC34A2 ULK4 SLC45A2 BUB1B SLC66A2 PSMB6 OR6C74 AIRE PIGM LIPK PLA2G12B ATP6V1B2 ARMC1 TMX1 HLA-DOA SLC22A7 PLCB2 ATP4A POFUT2 NMNAT1 STK26 MUCL3 SCN2A PAQR4 CYYR1 APOC3 GLS2 GUK1 SLC25A2 EPHA7 PIKFYVE CD3D PADI2 NGFR HECTD1 SLC6A20 MEGF10 TALDO1 PACSIN2 CLDN11 GAK LY6E CDK13 HLA-DRB3 MTIF2 SLC25A16 MS4A8 NAXD RPS6KA1 NEK9 PRDM16 SLC16A13 HMGCR BACE2 ELOVL4 CEACAM4 MANEAL PRTG CTLA4 NAA60 PIGH MTRR PTGS2 PCDH17 ZDHHC20 OGG1 KCNS3 MAPK14 GTPBP3 NAA30 MRPL42 MRPS35 ABCC4 CDSN F11R PPTC7 PDCD4 TIMCC AADACL4 SIAE SLC25A5 GXYLT2 SURF1 STBD1 CACNA1S PLVAP PIGR CLCA1 KCNQ3 SNX6 GSTZ1 CLEC4F LMBRD2 ACOT9 FUT9 SDS GPX6 RIDA TNFRSF10D SLC25A11 NT5C2 MAGT1 GADD45B SCN11A GRK4 PTPRD CUBN DPYD ZAP70 NEK6 BTNL3 ADRA2C EDEM2 SLC47A1 LMNA FUT4 TBK1 PGLYRP2 TSPAN17 TSSK6 ALS2 B3GAT1 TPH1 ATP6V1D CHI3L1 PRAF2 EPO BMPR1B MPV17L2 SLC12A1 CACNA1F SETD4 NME2 AOC3 BIRC6 NDUFC2 ZNF622 DCTD TDRD1 KCNU1 KNCN PYGB DMPK ELN SLN TXNRD1 GP9 SLC22A5 ERBB2 ABCC11 IL9R KCNJ3 CYP1A1 FUT3 PIGQ STK11 CRYM SMARCA2 GBA1 KCNMA1 GUCY1A1 CHST4 GCK TSPO LTA4H ST3GAL4 BAK1 BRDT IL17RE PHYKPL CLDN14 CD80 MOB1B AWAT1 SETDB1 ROR2 AADAT BCKDHA GLRA2 DHDDS KARS1 ENO3 NAGS ASIC4 SAP130 SLC66A1 LYPLA2 CLDN8 EGFR NME5 CLRN2 SLC41A2 SLC7A8 AIFM3 NOMO2 AQP7 BRD9 PPA1 KCTD18 CDH11 GNE ITPR2 NIPSNAP1 MLEC LPAR4 CTNNB1 RAB1B RIIAD1 KCTD21 RTP2 LPCAT1 LARGE2 GAD1 APCDD1 CDIPT NRAS FUCA2 PON3 ABCD1 LIPT2 APP PRP4K GPR107 TIMM10 LRRC8D TRIB1 ATP5MG CLCN7 MRPS6 KCTD9 CYP51A1 LTA GGT5 PDE6D TSSK4 PCDH1 CARS1 SLC60A2 CHKA GPIHBP1 IL17RA SLC25A25 STT3A NSUN2 MBD5 EXTL1 TRIO PTCD2 GUCY1B1 SLC26A3 HECTD2 CDY2A SRPK3 CKMT1B GOLM1 CDH26 SLC35E3 RAB35 ASIC3 ST3GAL1 CNKSR3 SCN10A MMP17 CCL8 IBTK DAGLA DNMT3L SLC22A3 SLC24A2 FLT4 CD1C PRKAG3 PLP1 GGPS1 PYDC1 SETD1B GHRL ITGA11 PRMT7 CYP4V2 CLC PILRA GIT1 GMFG PTTG1IP GABRG2 SLC22A1 NAXE OGFOD2 NDUFS2 PLA2G12A ACP2 PAFAH1B1 MTHFD1L NLRC5 PTGFRN MTRF1 PI4K2B CMTM6 MBOAT2 LRRC59 TGFB3 MRPS7 CACNA2D4 DEGS2 ATP1A4 TRIM24 CACNA2D2 TK1 HIGD2A PHF2 HADH PTPRM PDPN OR7E24 CDK14 ATP23 CYP21A2 SMPD1 ACSS3 GDPD4 SPAM1 PCBD1 NEU3 PRDM12 RTN4IP1 KCNE3 OR2A25 LARS1 SLC17A2 SLC9A7 IQGAP1 IGF2 FCGR2B STK25 RPS27A VLDLR APEX2 NLN NEDD4L NOS1 PACSIN1 CD99L2 UBC FES ANKRD26 TRPC7 TNFAIP3 HCK GLT1D1 ISOC2 NINJ2 UGDH ABL2 FLRT2 CLK2 CCNE1 DECR2 DDIT3 TLR7 LGSN FN3KRP HECTD3 ATP6V1G2 RIPK3 KCTD15 PTDSS1 ATP5MC3 SDR16C5 DHDH FGR SLC25A28 CDK8 KAT6A ECE1 INTS12 NUDT14 AKAP5 SLC6A1 FZD8 CDKL1 ALAS1 SLC3A1 SATL1 CTNS PRKCQ ADAM2 MERTK PWWP2B AGER AKAP8L STARD8 LCK FCGR2A SLC2A11 VKORC1L1 AJAP1 EARS2 SIRT6 PLA1A HPDL PIK3R2 PSMB2 MMP23B SLC25A51 AMPD3 PIK3AP1 ATPAF1 SLC38A1 FDX1 LYPD1 CXCL8 ATP6AP1 BRSK1 MRPL28 TFB1M FLT3LG TECTA PHF5A IPMK HK2 PTPRC CALM1 KDM5A GNPTAB CD101 ASTN2 BTD B4GALT1 MFSD1 PSTK PAQR8 INSR CDH15 PHKG1 GGCT RUNX1 MGAT3 PGAP1 AMPD2 RAET1L KDM1B TJP2 STK4 SPATA20 SLC37A2 ALDH1L2 MRPL41 MVD SPAG9 LYSET CYP4F22 PTPRB ST8SIA6 CSMD3 LRRC4B NUDT15 SCPEP1 PSEN2 CAMK1G QRSL1 ADAM17 ATP6V1A IGFBP1 TRIM66 ACP1 MCAM NAA35 SLC8A3 SRD5A2 UQCRH GPC5 OXSM B4GALT7 ATP6V1G3 CA7 CDK1 NDST3 MRPS10 ACSBG1 PRKCA GGT1 HPSE2 CHST9 CSPG5 CPT2 RHBDD1 IGF2R FADS3 ITK CLDN24 RPTOR PRPSAP2 MOCS1 PKN1 CCNG1 ENPP1 UBAC2 SLC33A2 ACY3 B3GNT3 KLRC3 PDE7B FGFR2 FAS CRYL1 GBE1 ACSS1 TPK1 CATSPERE DMAP1 METTL6 TOMM22 SP110 CAMK2N2 DGCR2 SPTLC2 CYB5B ITGA9 NT5C1B C19orf18 EHMT1 ORC1 UBE2H BEGAIN CEPT1 PSMA1 WNK1 MRI1 MFSD11 TRMT2B ST6GAL1 GSTK1 MAT1A CCNB2 DPYSL5 ALG6 PRRT3 MOGAT1 KCNJ2 GSTM4 TNFRSF25 ATP13A4 LPGAT1 MLANA CACNA1B HSD17B14 DDAH1 NRN1L THY1 TUSC3 FCGRT PRKD1 FASTKD4 ADAM23 RPS6KC1 EDF1 FDXACB1 SLC25A12 ACADS TLN1 VARS2 CD160 GNG5 ROBO1 CYP2E1 SLC6A7 CEACAM1 SBK3 IDH2 RAD50 CEACAM16 TMEM8B HUWE1 IL1RAP SLC26A1 TXK KCNE1 LRRTM4 STX3 SLC5A2 MRC1 DDX28 METTL9 FGD4 CD52 TRPM8 APLP2 TST JTB PTPRA ALKBH2 MPO NKX3-1 ECHDC2 TMEM47 SARDH COL25A1 NEK2 VNN2 PRNP ACOT7 GK CSF1R KCNA10 CHCHD7 SLC12A3 LACTB2 RIOK1 STARD10 CARS2 THG1L FCAR LOC102724197 DLK2 MTA2 ING4 EPHB4 LATS2 TRPV3 ADPGK LRFN2 CALM2 B4GALT3 EPRS1 ATP8A2 IDH3A METTL2B STK3 BPTF GNPDA2 HIPK2 FYN MAPKAPK3 PPCS CBX4 CDH19 RBP2 DOLK FDFT1 IP6K1 ECHDC3 PRDM1 GJB4 PGD CALR PRRG4 STK11IP RAB11A L1CAM EPHA2 SLC6A16 CLDND2 TRPV6 MAPK6 GGT7 GLT8D1 ASPG TXNDC15 POFUT3 OCIAD1 IL27RA PHF23 PLCB3 AKAP8 PPP2R1A ENO4 CASP3 LIPF HARS1 HELLS PTEN TGFA FTSJ3 TACSTD2 BCL2 MRPL27 NEK7 CHRNE ALOXE3 TYK2 HHLA2 KIF1B RNF167 SLC25A26 RYK GNPAT DSC3 EVI2A SARS2 ATP8B2 TRMT5 RIOX2 IL2RA SLK SLC46A3 CADM3 RPS6KA3 TNFRSF8 HIPK3 GRIN1 PPIP5K2 HSD17B13 STRADB GSTO1 SLC26A5 CDK3 CD47 ATP1B1 KCNN4 SLC6A19 ACSF2 GCNT4 TRAF6 MAST1 THBD ABCF1 CYP26A1 LPIN1 NANP YWHAQ PTPRZ1 SLC27A3 GPR108 UGT2B11 VRK3 PDE6G SPRED1 UGGT2 ANPEP TGS1 CDKL2 PACRG PRELID1 HSD11B1 HS6ST3 SSBP1 MSMO1 PIM2 CHIT1 SCD CYP4F12 CNNM1 HDGFL3 HCCS PRTFDC1 SLC1A1 WHR1 SLC7A3 CSF2RB PGLYRP4 MANBA PHF19 SCNN1G SPINT1 NAT10 PEAK1 GFER MDGA2 NME7
